Paper: PMC8715577
Gene lists read by software from the paper's tables and supplementary files (Rummagene). Names were converted to human gene symbols, whatever the organism studied; row order is not kept.

Column: 12931_2021_Article_1916.nxml--Gene
Caption: HLFs were cultured with serum free MEM for **1**  Primer sequences used for qRT-PCR analysisELAVL1COL1A1ACTA2FN1S9LDHAHKII
Genes (6): ELAVL1, COL1A1, HK2, ACTA2, LDHA, FN1
